Paper: PMC2879392
Source: Rummagene, which extracts columns of genes from supplementary tables. Genes are given as human symbols even where the study used another organism, and not in the table's order.

Column: v1.xml-Table_1-Candidate_Gene
Genes (29): AFF3, ANKRD55, BLK, CCL21, CCR6, CD244, CD28, CD40, CTLA4, FCGR2A, HLA-C, IL2RA, IL2RB, IRF5, KIF5A, NREP, PADI4, PRDM1, PRKCQ, PTPN22, PTPRC, PXK, RBPJ, REL, SPRED2, STAT4, TAGAP, TNFSF14, TRAF1
